Paper: PMC12223122
Source: Rummagene, which extracts columns of genes from supplementary tables. Genes are given as human symbols even where the study used another organism, and not in the table's order.

Column: 41598_2025_Article_4837.nxml-Table_2-Gene_name
Genes (27): TIAM1, TRIM44, FYN, TSHZ1, TMEM109, SIDT1, TSPYL1, ANKRD40, RRP1B, RNF125, PEA15, RFTN1, TMEM11, IL10RA, TXN, CD4, EVL, SMAD3, PRKCQ, KDM2B, NFATC2, MAPRE2, PRKX, GATA3, RASA3, CD247, PRKCH
